Paper: PMC12128336 (part 6 of 7)
Source: Rummagene, which extracts columns of genes from supplementary tables. Genes are given as human symbols even where the study used another organism, and not in the table's order.

Column: 44342_2025_46_MOESM2_ESM.xlsx-Supp_Tabl5A-Gene_expression_network_analysis_identified_CDK1_and_KIF11_as_possible_key_molecules_in_the_development_of_colorectal_cancer_from_normal_tissue
Genes (548): ABI2, ABT1, ACADS, ACAP1, ACTA2, ACTN1, AKT3, AMOTL1, ANAPC11, ANK2, ANKRD52, ANKS4B, AOC3, AP1M2, AP1S2, APBB1, APPL2, ARF5, ARHGAP25, ARHGAP27, ARHGAP30, ARHGEF16, ARHGEF25, ARHGEF26, ARMCX1, ASF1B, ASH1L, ASIC1, ASNSD1, ATCAY, ATG5, ATP13A1, ATP2B4, ATP5IF1, ATP5MC3, ATP5MJ, ATP5PB, ATRX, B3GALNT1, BAG2, BAG6, BBS10, BLOC1S6, BMERB1, BOD1, BOD1L1, BPTF, BRK1, BTF3L4, C11orf58, C1orf216, C22orf39, C3orf18, CACNA1H, CADM4, CALD1, CAMSAP3, CAP2, CAPZA2, CARD11, CAVIN1, CBLC, CBY1, CCDC69, CCNA2, CCNB1, CCNB2, CD19, CD22, CD53, CD81, CDCA5, CDH1, CDHR5, CDK1, CDK4, CDKN2B, CEP170, CETN2, CFL2, CGN, CHCHD1, CHD8, CHST10, CIAO2B, CLASP1, CLEC16A, CLIP3, CLIP4, CNIH1, CNRIP1, COA6, COL21A1, COL4A2, COL6A1, COMMD10, COMMD3, COPZ2, COX4I1, COX6B1, COX7A2, COX7B, COX7C, CPED1, CRBN, CSPG4, CSRP1, CTDP1, CTIF, CTNNA2, CUEDC1, CWC15, DACT3, DCBLD2, DCHS1, DCLK1, DCN, DDR2, DDX3Y, DENND5A, DHRS11, DIP2C, DIXDC1, DMD, DMPK, DNAJC24, DNAJC8, DNER, DOCK3, DOLPP1, DPY30, DPYSL3, DSTN, DTX3, DZIP1, EAPP, EBF4, EBNA1BP2, EEF1A1, EEF1B2, EFEMP2, EFS, EHBP1, EHD2, EID1, EIF1AY, EML1, EPM2A, EPN1, ERGIC2, ERH, ESRRA, EVC, FAM204A, FBXL7, FBXO17, FERMT2, FEZ1, FGFR1, FHL3, FKBP10, FLNA, FSTL1, FUNDC2, FXYD6, FYCO1, FZD5, GABARAPL2, GAK, GAP43, GBF1, GCN1, GET3, GINS2, GLI2, GLI3, GNAO1, GOLGA7, GOLGB1, GPM6B, GPSM3, GRB10, GRIK3, GRIK5, GTF3C1, GUCY1A1, HECTD2, HECTD4, HERC1, HERC2, HSBP1, HUWE1, ICA1L, IKZF1, INA, INAVA, INPP5D, IRAG1, ITGA7, ITGAL, ITPR1, JAM3, JAZF1, JCAD, JPH2, JPT1, JUP, KANK2, KATNAL1, KCNMA1, KDF1, KGD4, KIAA1671, KIF11, KIF13B, KIF1A, KIFC1, KLHL23, KMT2A, KMT2C, LAIR1, LAMA4, LAMA5, LAMB2, LAMC1, LAMTOR1, LAMTOR5, LARP6, LASP1, LCP1, LGALS3, LHFPL6, LIMA1, LIMD2, LIMS2, LIX1, LLGL2, LMAN2, LMO3, LMOD1, LRCH2, LSM2, LTAP1, LTBP3, LYPLA1, LZTS2, MAP3K20, MAP3K3, MAP4, MAP4K1, MARK2, MARVELD3, MAST2, MBNL2, MCAM, MCM3AP, MED12, MEIS2, MINK1, MLX, MOCS2, MORF4L1, MPDU1, MPDZ, MPP2, MRPL1, MRPL13, MRPL22, MRPL32, MRPL52, MS4A1, MSRB3, MTR, MTSS2, MTURN, MVP, MYH11, MYH14, MYL12B, MYL9, MYO18A, MYO7B, MYOCD, NACAD, NAP1L3, NBEA, NCAPH, NCOR1, NCS1, NDC80, NDUFA1, NDUFA2, NDUFA6, NDUFA7, NDUFB6, NDUFS3, NECAB1, NEK7, NEXN, NFATC4, NGEF, NHERF1, NHP2, NHSL3, NIBAN1, NIPBL, NKAPD1, NLGN2, NMD3, NPR2, NPTXR, NRP2, NRXN1, NSG2, NUDCD2, NXN, OSTC, PALLD, PBX3, PCNP, PCNX3, PCSK7, PDCD10, PDCD11, PDCD2, PDE2A, PDLIM3, PDLIM7, PDZD4, PDZRN3, PDZRN4, PEG3, PELI3, PEX2, PFDN5, PGM5, PHF5A, PHLDB2, PHOX2B, PHRF1, PIP4K2B, PIP4P2, PIP5K1C, PIRT, PITPNM1, PKD2, PLEKHJ1, PODN, POGZ, POLE3, POLR2K, POPDC1, POPDC2, POU6F1, PPFIBP1, PPIL1, PPP1CA, PPP1R12A, PPP1R12B, PPP1R16A, PPP3CB, PRICKLE2, PRKCD, PRKCZ, PRNP, PRPF8, PRR14L, PSD, PSMA1, PSMA5, PTBP2, PTGS1, PTPRCAP, PTPRF, PTPRM, PTPRN, PYGM, RAB11FIP1, RAB11FIP2, RAB23, RAB34, RAI2, RAN, RAP1A, RASAL3, RASSF8, RBFOX2, RBM47, RBPMS, RBPMS2, RBX1, RERG, REV3L, RHOJ, RIMKLB, RLIG1, RND2, RNF150, RNF181, ROR2, RPL15, RPL19, RPL32, RPL35, RPLP0, RPRD1A, RPS11, RPS13, RPS21, RPS3A, RPS6, RPS6KA1, RRBP1, RREB1, RSL24D1, RTL5, RTN1, RUSC2, RYK, SALL2, SARNP, SASH3, SCAF1, SCN7A, SCRN1, SDC2, SELENOF, SELENOT, SEMA3A, SEMA4C, SEPTIN1, SEPTIN7, SETBP1, SF3B5, SGCE, SGK2, SH3BGRL, SIPA1L3, SKP1, SLC16A2, SLC24A3, SLC41A1, SLIT3, SMARCA1, SMARCA4, SNAP25, SNAPIN, SNRPB2, SNRPD2, SNRPE, SOBP, SON, SORBS1, SORBS2, SORCS1, SOX10, SOX15, SPART, SPEG, SPINT1, SRP14, SRP9, SRPX, SSR2, ST14, STAT5B, STK16, STX2, SUB1, SULF1, SVIL, SYDE1, SYNGR1, SYT1, TACC1, TAF9, TAOK2, TCEA2, TCEAL1, TCEAL4, TCF7L1, TGFB1I1, TGFBR3, THOC7, TIMM8B, TIMP2, TJP3, TMC8, TMEM126A, TMEM126B, TMEM130, TMEM14B, TMEM200B, TMEM218, TMEM236, TMEM35A, TMEM47, TMOD2, TNFSF12, TNK1, TNS1, TOMM22, TOMM5, TOMM6, TPR, TRAPPC13, TRIM23, TRPS1, TRRAP, TSHZ3, TSPAN18, TSPAN2, TSPYL4, TSPYL5, TTC28, TTC7B, TUBG2, UBA3, UBE2Q2, UBR4, ULK2, UQCC3, UQCR10, USH1C, VBP1, VILL, VPS25, VSTM4, WDR35, WNK1, WWP2, WWTR1, YLPM1, ZBTB4, ZBTB47, ZCCHC24, ZDHHC17, ZEB1, ZFAND1, ZFHX4, ZMYND11, ZNF25, ZNF32, ZNF532, ZNF853, ZNHIT1, ZNRF2, ZRANB1

Column: 44342_2025_46_MOESM2_ESM.xlsx-Supp_Tabl5A-Unnamed_4
Genes (229): ABI2, ACAP1, AKT3, AMOTL1, ANAPC11, ANK2, ANXA6, AOC3, AP1M2, APBB1, APPL2, ARHGAP30, ARHGEF25, ASF1B, ATP2B4, ATP5MC3, ATP5MJ, BMERB1, BOD1, BPTF, BTF3L4, C11orf58, C3orf18, CAPZA2, CAVIN1, CBLC, CCNB1, CCNB2, CD22, CD53, CDCA5, CDH1, CDKN2B, CFL2, CHCHD1, CHD8, CLIP3, COL4A1, COL4A2, COL6A1, COPS3, COX4I1, COX7B, COX7C, COX8A, CPTP, CTNNA2, DCHS1, DCLK1, DDX3Y, DIP2C, DIXDC1, DMD, DNER, DPY30, DPYSL3, DZIP1, EFS, EID1, EML1, ESRRA, FAM204A, FBXL7, FEZ1, FHL3, FUNDC2, FXYD6, GAK, GAP43, GBF1, GCN1, GNAO1, GOLGA7, GPSM3, GRIK3, HERC1, HERC2, HSBP1, HUWE1, IKZF1, INA, IRAG1, JUP, KANK2, KDF1, KGD4, KIAA1671, KIF11, KIF1A, KIF5A, KMT2A, KMT2C, LAMA4, LAMA5, LARP6, LASP1, LCP1, LHFPL6, LMAN2, LMO3, LMOD1, LSM2, LZTS2, MAD2L1, MAP4K1, MARK2, MARVELD3, MAST2, MEIS2, MORF4L1, MPDZ, MRPL1, MS4A1, MSRB3, MVP, MYH11, MYH14, MYO7B, NBEA, NCAPH, NCS1, NDUFA2, NDUFA6, NDUFA7, NECAB1, NHERF1, NHSL3, NIPBL, NLGN2, NPR2, NSG2, PALLD, PCNP, PCNX3, PDCD10, PDCD11, PDLIM7, PDZRN4, PEG3, PEX2, PGM5, PHF5A, PHOX2B, PHRF1, PIP4K2B, PIP4P2, PIRT, PKD2, PLEKHJ1, PLP1, PODN, POLE3, PPP1CA, PRKCZ, PRR14L, PRRG2, PSD, PSMA1, PSMA2, PTPRCAP, PTPRF, RAB11FIP2, RAN, RAP1A, RASSF8, RBFOX2, RBPMS, RBPMS2, RERG, RPL32, RPS11, RPS13, RPS21, RPS3A, RPS6, RSL24D1, RTL5, SASH3, SCN7A, SDC2, SELENOF, SELENOT, SEPTIN1, SGCE, SH3BGRL, SIPA1L3, SKP1, SMARCA1, SNRPD2, SON, SORCS1, SPART, SPINT1, SRPX, ST14, STAT5B, SUB1, SULF1, SVIL, TAF9, TGFB1I1, TIMM8B, TJP3, TMEM126B, TMEM14B, TMEM236, TNFSF12, TNS1, TOMM5, TOMM6, TRPS1, TSHZ3, TSPAN18, TTC28, TTC7B, TUBG2, UBE2Q2, ULK2, UQCC3, UQCR10, USH1C, USP9Y, VBP1, WNK1, ZDHHC17, ZEB1, ZFAND1, ZNF25, ZNF532

Column: 44342_2025_46_MOESM2_ESM.xlsx-Supp_Tabl5A-Unnamed_5
Genes (328): ABCE1, ABI2, ACAP1, AKT3, AMOTL1, ANK2, ANKS4B, AOC3, AP1M2, AP1S2, APPL2, ARF5, ARHGAP25, ARHGAP27, ARHGAP30, ARHGEF16, ARMCX1, ASH1L, ASNSD1, ATCAY, ATG5, ATP13A1, ATP2B4, ATP5MC3, ATP5MJ, ATP5PB, ATRX, B3GALNT1, BAG2, BAG6, BAHD1, BANF1, BMERB1, BOD1, BPTF, BRK1, BTF3L4, C1orf216, C3orf18, CALD1, CAPZA2, CARD11, CAVIN1, CCDC69, CCNA2, CCNB2, CD19, CD53, CD81, CDH1, CDK1, CDKN2B, CEP170, CHCHD1, CHD8, CLASP1, CLIP3, CNIH1, COL4A2, COL6A1, COPZ2, COX4I1, COX7A2, COX7B, CPED1, CSRP1, CTDP1, CTIF, DACT3, DCBLD2, DCHS1, DCLK1, DIP2C, DMD, DNER, DPY30, DSTN, DTX3, DZIP1, EAPP, EBNA1BP2, EEF1A1, EEF1B2, EFEMP2, EHD2, EID1, EIF1AY, EML1, EPN1, ERGIC2, ERH, ESRRA, EVC, F11R, FAM204A, FBXL7, FERMT2, FEZ1, FGFR1, FHL3, FKBP10, FLNA, FSTL1, FUNDC2, FYCO1, GAK, GAP43, GCN1, GINS2, GLI2, GLI3, GNAO1, GOLGB1, GPM6B, GPSM3, GRIK3, GTF3C1, HECTD4, HERC1, HERC2, IKZF1, INA, INAVA, IRAG1, ITGAL, ITPR1, JAM3, JAZF1, JPH2, KBTBD3, KCNMA1, KDF1, KGD4, KIF11, KIFC1, KMT2A, KMT2C, LAMB2, LAMC1, LASP1, LCP1, LGALS3, LHFPL6, LMAN2, LMO3, LMOD1, LSM2, LTBP3, MACF1, MAP3K3, MARK2, MARVELD3, MCAM, MCM3AP, MEIS2, MINK1, MLX, MORF4L1, MPDU1, MPDZ, MRPL13, MRPL22, MRPL32, MRPL40, MRPL52, MRPS12, MS4A1, MSRB3, MTSS2, MYH14, MYL12B, MYL9, MYO7B, NAP1L3, NBEA, NCAPH, NCOR1, NCS1, NDC80, NDUFA2, NDUFA6, NDUFA7, NDUFB6, NDUFS3, NECAB1, NFATC4, NGEF, NHERF1, NHP2, NIBAN1, NIPBL, NKAPD1, NME1, NOC2L, NR2F6, NRXN1, NXN, PALLD, PBX3, PCNX3, PDCD2, PDLIM3, PDLIM7, PDZD4, PDZRN3, PEX2, PFDN5, PGM5, PHF5A, PHOX2B, PHRF1, PIP4K2B, PIP4P2, PODN, POLR2K, POPDC1, POPDC2, POU6F1, PPFIBP1, PPP1R12A, PPP1R16A, PRICKLE2, PRKCD, PRKCZ, PRNP, PRPF8, PRR14L, PRRC2C, PSD, PSMA5, PTPRCAP, PTPRF, PTPRM, RAB11FIP1, RAB11FIP2, RAB23, RAB34, RAI2, RAN, RAP1A, RASAL3, RBPMS, RBPMS2, RBX1, RERG, REV3L, RLIG1, RND2, RNF150, RPL15, RPL18, RPL19, RPL32, RPL35, RPRD1A, RPS11, RPS6, RPS6KA1, RREB1, RSL24D1, RTN1, RUSC2, RYK, SASH3, SCN7A, SDC2, SELENOF, SEPTIN1, SGCE, SIPA1L3, SMARCA1, SMARCA4, SNAP25, SNRPE, SORBS1, SPART, SPINT1, SRPX, SSR2, ST14, STAT5B, STX2, SYDE1, SYNGR1, TACC1, TAOK2, TCEA2, TCEAL1, TGFB1I1, THOC7, TIMM8B, TIMP2, TMEM126B, TMEM14B, TMEM218, TMEM219, TMOD2, TNFSF12, TNS1, TOMM22, TOMM5, TOMM6, TRAPPC13, TRPS1, TRRAP, TSHZ3, TSPAN18, TSPAN2, TTC28, TTC7B, TUBG2, UBA3, UBE2Q2, UBR4, UQCR10, USH1C, VBP1, VPS25, WDR35, YLPM1, ZBTB4, ZCCHC24, ZEB1, ZFAND1, ZMYND11, ZNF25, ZNF532, ZNHIT1

Column: 44342_2025_46_MOESM2_ESM.xlsx-Supp_Tabl5A-Unnamed_6
Genes (290): ABT1, ACADS, ACTN1, AKT3, ANAPC11, ANK2, ANKRD52, AOC3, AP1M2, APBB1, ARHGAP25, ARHGAP27, ARHGEF25, ARHGEF26, ARMCX1, ASH1L, ASNSD1, ATP13A1, ATP5PF, B3GALNT1, BBS10, BOD1L1, BPTF, C18orf32, C1orf216, C22orf39, C3orf18, CACNA1H, CADM4, CALD1, CAMSAP3, CBLC, CBY1, CCDC69, CCNA2, CD81, CDH1, CDHR5, CDK4, CDKN2B, CGN, CLASP1, CLEC16A, CLIP3, CLIP4, CNIH1, COA6, COMMD10, COMMD3, COPZ2, COX6B1, COX7A2, COX7C, CPED1, CRBN, CSPG4, CTIF, CTNNA2, DACT3, DCBLD2, DCLK1, DCN, DDR2, DENND5A, DHRS11, DIXDC1, DNAJC8, DOLPP1, DPYSL3, DTX3, EBF4, EEF1A1, EEF1B2, EFEMP2, EHBP1, EML1, EPM2A, ESRRA, FAM204A, FERMT2, FEZ1, FGFR1, FKBP10, FKBP7, FLNA, FOXM1, FUNDC2, FYCO1, FZD5, GET3, GINS2, GLI2, GNAO1, GOLGA7, GPSM3, GRB10, GTF3C1, HECTD2, HECTD4, HERC2, ICA1L, INAVA, INPP5D, ITGA7, JAM3, JAZF1, JPH2, KATNAL1, KCNMA1, KIAA1671, KLHL23, KMT2C, LAIR1, LAMA5, LAMB2, LAMC1, LAMTOR1, LAMTOR5, LCK, LHFPL6, LIMA1, LIMS2, LIX1, LMO3, LMOD1, LRCH2, LTAP1, LYPLA1, LZTS2, MAP3K20, MAP4, MAP4K1, MARK2, MCAM, MCM7, MEIS2, MLX, MPDU1, MPDZ, MPP2, MRPL22, MRPL32, MTR, MTSS2, MVP, MYH11, MYH14, MYL12B, MYL9, MYO18A, NACAD, NCOR1, NDC80, NDUFA1, NDUFS3, NEXN, NFATC4, NHERF1, NHP2, NIBAN1, NLGN2, NMD3, NPTXR, NRP2, NUDCD2, NXN, OSTC, PCNX3, PDCD10, PDCD2, PDE2A, PDZD4, PDZRN4, PEG3, PELI3, PFDN5, PHLDB2, PHRF1, PIP5K1C, PITPNM1, PKD2, POGZ, POLR2K, POPDC1, POU6F1, PPP3CB, PRICKLE2, PRKCD, PRR14L, PSMA5, PTBP2, PTGS1, PTPRN, RAB11FIP2, RAB34, RAI2, RASSF8, RBFOX2, RBM47, RBPMS, RBPMS2, RBX1, RERG, REV3L, RIMKLB, RLIG1, ROR2, RPL19, RPLP0, RPS13, RPS6KA1, RRBP1, RREB1, RUSC2, SARNP, SCAF1, SCN7A, SCRN1, SDC2, SELENOF, SELENOM, SEMA4C, SEPTIN1, SEPTIN7, SETBP1, SIPA1L3, SLC16A2, SLC41A1, SLIT3, SNAP25, SNRPB2, SNRPE, SON, SORBS1, SOX10, SPART, SPEG, SRP14, SRP9, SSR2, STX2, SULF1, SVIL, SYDE1, SYNGR1, SYT1, TACC1, TCEA2, TCEAL1, TGFB1I1, THOC7, TIMM8B, TIMP2, TMC8, TMEM126A, TMEM126B, TMEM130, TMEM236, TMEM35A, TMEM47, TMOD2, TNK1, TNS1, TOMM5, TOMM6, TPR, TRAPPC13, TRRAP, TSHZ3, TSPAN18, TSPYL4, TSPYL5, TTC7B, TUSC2, UBE2Q2, UBR4, ULK2, VBP1, VSTM4, WDR35, WWP2, WWTR1, ZBTB4, ZCCHC24, ZEB1, ZNF25, ZNF853, ZNHIT1, ZNRF2, ZRANB1

Column: 44342_2025_46_MOESM2_ESM.xlsx-Supp_Tabl5A-Unnamed_7
Genes (219): ABI2, ABT1, ACTN1, ANKS4B, AP1S2, APBB1, ARF5, ASIC1, ASNSD1, ATG5, ATP13A1, ATP5IF1, ATP5MC3, ATP5MJ, B3GALNT1, BAG6, BLOC1S6, BOD1L1, C22orf39, C3orf18, CALD1, CAMSAP3, CCDC69, CD81, CETN2, CHST10, CIAO2B, CLEC16A, CLIP3, CNRIP1, COL21A1, COMMD10, COMMD3, COPZ2, COX7C, CPED1, CSPG4, CTDP1, CTNNA2, CUEDC1, CWC15, DCLK1, DDR2, DENND5A, DHRS11, DIXDC1, DMPK, DNAJC24, DNAJC8, DPY30, DPYSL3, DSTN, EAPP, EEF1B2, EFS, EHBP1, EHD2, EML1, EPM2A, EVC, FAM204A, FERMT2, FLNA, FSTL1, FZD5, GABARAPL2, GCN1, GNAO1, GRB10, GUCY1A1, HECTD4, ICA1L, INA, INF2, INPP5D, JAM3, JAZF1, JCAD, JPH2, JPT1, KATNAL1, KCNMA1, KGD4, KIAA1671, KIFC1, KLHL23, KMT2C, LAIR1, LAMA4, LAMA5, LAMTOR1, LAMTOR5, LASP1, LIMA1, LIMD2, LIMS2, LLGL2, LZTS2, MAP4, MOCS2, MPDZ, MRPL1, MRPL13, MRPL52, MTURN, MVP, MYH11, MYL12B, MYO7B, NAP1L3, NCS1, NDUFA9, NEK7, NEXN, NGEF, NIBAN1, NKAPD1, NMD3, NRXN1, NXN, OSTC, PALLD, PDE2A, PDLIM3, PDLIM7, PDZD4, PDZRN4, PELI3, PFDN5, PHF5A, PIP4K2B, PITPNM1, PLEKHJ1, POGZ, POPDC1, POU6F1, PPFIBP1, PPIL1, PPP1R12A, PPP1R12B, PPP1R16A, PPP3CB, PRKCD, PRNP, PTBP2, PTGS1, PYGM, QKI, RAB11FIP1, RHOJ, RLIG1, RNF181, RPL35, RPS13, RPS21, RRBP1, RUSC2, RYK, SALL2, SDC2, SEMA3A, SEMA4C, SEPTIN7, SETBP1, SF3B5, SGCE, SGK2, SKP1, SLC16A2, SLIT3, SNAPIN, SNRPB2, SOBP, SORBS2, SOX10, SSR2, STK16, STX2, SUB1, SYNGR1, SYT11, TACC1, TAOK2, TCEA2, TCEAL4, TCF7L1, TGFB1I1, TGFBR3, THOC7, TMC8, TMEM126A, TMEM126B, TMEM200B, TMEM218, TMEM236, TMEM35A, TNK1, TOMM6, TRIM23, TSPAN18, TSPYL5, TTC7B, TUBG2, ULK2, USH1C, VILL, VPS25, VSTM4, WDR35, WWTR1, YLPM1, ZBTB4, ZCCHC24, ZFAND1, ZMYND11, ZNF32, ZNHIT1, ZNRF2, ZRANB1

Column: 44342_2025_46_MOESM2_ESM.xlsx-Supp_Tabl5A-Unnamed_8
Genes (137): ABI2, ACTA2, ANK2, AOC3, AP1S2, ARHGEF25, ARHGEF26, ARMC1, ASIC1, ATCAY, ATP5IF1, BBS10, BMERB1, C1orf216, CACNA1H, CADM4, CARD11, CBY1, CGN, CIAO2B, COL21A1, COMMD10, COX7A2, CTIF, CUEDC1, CWC15, DACT3, DDR2, DHRS11, DNAJC24, DNER, DOCK3, DOLPP1, DPT, DPYSL3, DZIP1, EML1, EPM2A, ERGIC2, FYCO1, GBF1, GET3, GRB10, GTF3C1, GUCY1A1, HECTD2, ICA1L, ITGA7, JAM3, JCAD, JPH2, JPT1, KGD4, KIZ, LAMTOR1, LAMTOR5, LARP6, LASP1, LIMA1, LIMD2, LIMS2, LIX1, LLGL2, LMAN2, LRCH2, LTBP3, LYPLA1, LZTS2, MAP4, MBNL2, MED12, MEIS2, MOCS2, MRPL22, MTSS2, MTURN, MYO7B, MYOCD, NACAD, NIPBL, NKAPD1, OSTC, PBX3, PCSK7, PDCD2, PDLIM3, PDZRN3, PHLDB2, PKD2, POPDC1, PPP1R12B, PRKCD, PRPF8, PTBP2, PTPRM, PYGM, RAB23, RAI2, RAP1A, RHOJ, RIMKLB, RNF181, RPL15, RPS21, RRBP1, SALL2, SARNP, SCAF1, SCN7A, SCRN1, SEMA3A, SETBP1, SLC16A2, SON, SORCS1, SRP9, SULF1, SYNGR1, TAOK2, TMEM131, TMEM267, TMEM35A, TMEM47, TNS1, TOMM22, TSPYL4, TSPYL5, UBA3, UBE2Q2, ULK2, UTP11, VPS25, ZBTB47, ZCCHC24, ZDHHC17, ZNF511, ZRANB1

Column: 44342_2025_46_MOESM2_ESM.xlsx-Supp_Tabl5A-Unnamed_9
Genes (90): ACADS, ACTN1, ANK2, ANKRD52, ARF5, ARHGAP27, ARHGEF25, ARHGEF26, ASIC1, ATG5, ATP5MJ, BBS10, BOD1L1, CAMSAP3, CAP2, CHST10, CLEC16A, CNRIP1, CTIF, CUEDC1, CWC15, DCN, DOCK3, DSTN, EBF4, EFEMP2, EHBP1, EPM2A, FBXO17, FGFR1, FZD5, GCN1, IRAG1, ITGA7, JAM3, JAZF1, JCAD, KCNMA1, KIF13B, KLHL23, LGALS3, LTAP1, LYPLA1, MBNL2, MOCS2, MTSS2, MTURN, MVP, NACAD, NDUFA1, NEXN, NMD3, NUDCD2, OSTC, PBX3, PHLDB2, PIP5K1C, POPDC2, PPFIBP1, PPP1R12B, PPP3CB, PTBP2, PTPRN, RAI2, RIMKLB, RND2, RNF150, ROR2, RPS6KA1, RTL5, SALL2, SCRN1, SEMA3A, SNAPIN, SVIL, SYNGR1, TACC1, TCEAL4, TCF7L1, THOC7, TMEM200B, TRRAP, TSPAN2, TTC7B, ULK2, VSTM4, WWP2, ZBTB4, ZFAND1, ZNF614

Column: 44342_2025_46_MOESM2_ESM.xlsx-Supp_Tabl5A-Unnamed_10
Genes (47): ACTA2, AKT3, BBS10, BLOC1S6, CACNA1H, CAP2, CLIP4, CSPG4, EBF4, EHD2, FBXO17, FHL3, GLI3, GUCY1A1, LAMTOR1, MCAM, MCM3AP, MTSS2, NPTXR, OSTC, PBX3, PCSK7, PDZD4, PDZRN3, PIP5K1C, PITPNM1, POPDC1, PPP1R12A, RHOJ, RNF181, ROR2, RPRD1A, SARNP, SETBP1, SGK2, SOBP, SORBS2, SOX15, SPEG, SVIL, TCF7L1, TPR, TRIM23, TSPAN18, TSPYL5, ZBTB47, ZNF32

Column: 44342_2025_46_MOESM2_ESM.xlsx-Supp_Tabl5A-Unnamed_11
Genes (25): ABI2, ASIC1, CDH1, CLEC16A, COA6, DNAJC24, EHBP1, EPM2A, GRIK5, KATNAL1, MAP3K20, MPP2, MTURN, MYL9, MYO18A, NFATC4, PDE2A, RBFOX2, RNF150, SLC24A3, SYDE1, TMEM200B, WDR35, ZCCHC24, ZFHX4

Column: 44342_2025_46_MOESM2_ESM.xlsx-Supp_Tabl5A-Unnamed_12
Genes (17): ABI2, ACTA2, CADM4, CUEDC1, EVC, GLI3, GRIK5, ITPR1, LIMS2, PALLD, ROR2, SORBS2, SRP9, TSHZ3, TSPYL5, WWP2, ZMYND11

Column: 44342_2025_46_MOESM2_ESM.xlsx-Supp_Tabl5A-Unnamed_13
Genes (9): ANK2, CD81, MYOCD, PTGS1, PYGM, SLC24A3, TSPAN2, WWTR1, ZNF853

Column: 44342_2025_46_MOESM2_ESM.xlsx-Supp_Tabl5A-Unnamed_14
Genes (7): JCAD, MEIS2, MPP2, SLC16A2, WWTR1, ZBTB47, ZFHX4

Column: 44342_2025_46_MOESM2_ESM.xlsx-Supp_Table5B-Gene_expression_network_analysis_identified_CDK1_and_KIF11_as_possible_key_molecules_in_the_development_of_colorectal_cancer_from_normal_tissue
Genes (289): ACTR10, ACTR2, ACTR6, ADGRL4, AEBP1, AFF4, AFTPH, AGAP5, AHCTF1, AIF1, AKAP11, ALG6, ANKRD13C, ANLN, AP3S1, ARHGAP5, ARID4B, ARL5B, ARL8B, ARPC3, ASB3, ASNSD1, ATG4C, AZI2, AZIN1, BCLAF1, BIRC2, BLOC1S6, BNC2, BRD10, BRIX1, BUB1B, BZW1, C1D, C1S, C2orf69, CAMSAP2, CAPZA1, CASP8AP2, CCDC82, CCP110, CD2AP, CD4, CD93, CDC27, CDC5L, CDC73, CDK1, CENPC, CENPQ, CEP295, CEP350, CEP63, CEP83, CETN3, CHD1, CLEC7A, CNN1, COL4A2, COL5A2, COPE, COPS2, COPS8, CORO1B, CWC22, DCUN1D1, DDX18, DEPDC1, DHX36, DIS3, DIXDC1, DNAJC2, DNAJC21, DNTTIP2, DORIP1, DR1, DTWD1, E4F1, EMC2, EMILIN1, EOGT, EPS15, EXOC5, FAM76B, FASTKD3, FBN1, FBXL7, FBXO28, FBXO45, FCHO2, FHIP2A, FPR3, FSTL1, G2E3, GABPA, GEMIN6, GMFB, GNB4, GOLGA4, GOLT1B, GPALPP1, GRSF1, HAVCR2, HERC4, HMMR, ICE2, IFT80, IKZF1, IL1R1, INTS6, ITSN2, JAM3, KANSL1L, KIF11, KPNA4, KRIT1, KRR1, LAIR1, LARP4, LRCH3, LUM, MAP3K2, MAP4K5, MARCHF7, MATR3, MBTD1, MED6, METTL14, MFSD8, MIER1, MIS18BP1, MKLN1, MMGT1, MOB1A, MOB4, MON2, MPDZ, MPHOSPH10, MRC2, MRPL42, MRPS34, MSRB3, MTREX, NAA15, NDC80, NDUFA13, NDUFA5, NDUFS7, NIFK, NIPBL, NOP58, NUDCD1, NUF2, ODR4, OPA1, OSBPL8, OSMR, PAPOLG, PCNP, PDCD10, PDS5A, PHF6, PHIP, PHTF2, PIGW, PIK3C3, PIK3CA, PIKFYVE, PKN2, POLK, POLRMT, POT1, POTEE, PPIAL4G, PPP1R12A, PPP2R5E, PPP4R2, PPP4R3A, PPP6C, PRKCI, PSMA4, PTPN11, PTPN12, RAB11B, RB1CC1, RBAK, RBBP6, RBIS, RBM12B, RBM25, RBM34, RC3H1, REEP3, RIMOC1, RPAP3, RPF2, RPL21, RPS6KB1, RWDD4, SACM1L, SCAMP1, SCP2, SCYL2, SDC2, SECISBP2L, SENP2, SENP6, SEPTIN7, SGCD, SHE, SHOC2, SLU7, SMAD5, SMC4, SMC5, SMCHD1, SNX13, SPARC, SPART, SPAST, SPI1, SPIN2A, SREK1, SRSF3, SSB, STK3, STX12, STX17, STXBP3, SUMO1, SUZ12, SVIP, SYNPO2, TAF2, TAGLN, TBK1, TCF4, THAP6, TIE1, TLK1, TMTC3, TOP2B, TOPORS, TRAPPC5, TRAPPC6B, TRIM33, TRIP11, TRUB1, TTC33, TTF1, TWF1, UBA6, UBE2V1, UBE3A, UBLCP1, UBN2, UBR3, UBXN7, UPF2, USP1, USP15, USP33, USP34, USP8, VIM, VPS26A, VPS54, WDR24, WDR36, XAB2, XPO1, XRN1, ZBTB11, ZBTB41, ZEB1, ZFP91, ZFYVE16, ZMYM6, ZNF148, ZNF24, ZNF518A, ZNF567, ZNF638, ZNF644, ZNF700, ZNF776, ZNF800, ZNF91, ZNF92

Column: 44342_2025_46_MOESM2_ESM.xlsx-Supp_Table5B-Unnamed_4
Genes (118): ACTR10, ACTR2, ACTR6, AKAP11, ANLN, ATG4C, BCLAF1, BLOC1S6, BNC2, C1D, C1S, CCDC82, CD2AP, CD4, CDC27, CDC73, CDK1, CEP63, CHD1, CNN1, COL5A2, COPS2, CUL4B, CWC22, DCUN1D1, DTWD1, EMC2, EMILIN1, EPS15, EVI2A, EXOC5, FAM76B, FBXO45, FHIP2A, FPR3, FSTL1, GABPA, GMFB, GOLGA4, GPALPP1, HAVCR2, IL1R1, ITSN2, KIF11, KRIT1, LAIR1, LARP4, LRCH3, LUM, MAP4K5, MKLN1, MON2, MPDZ, MPHOSPH10, MRC2, MSRB3, MTREX, NAA15, NDUFS7, NOP58, PAPOLG, PCNP, PHIP, PHTF2, PIK3R5, PIKFYVE, PKN2, PPIAL4G, PPP4R2, PRKCI, RAB11B, RBIS, RBM12B, RBM25, RBMX2, RC3H1, RIMOC1, RPAP3, RPL21, SCAMP1, SELENOF, SEPTIN7, SGCD, SHOC2, SMC4, SPARC, SPART, SRBD1, SSB, STX17, STXBP3, SUZ12, TAGLN, TAOK1, THAP6, TMTC3, TRAPPC5, TRIM33, TTF1, UBA6, UBE2V1, UBLCP1, UBR3, USP15, USP8, VPS26A, VPS54, WDR36, XAB2, XPO1, ZBTB41, ZEB1, ZEB2, ZFYVE16, ZNF148, ZNF638, ZNF644, ZNF800

Column: 44342_2025_46_MOESM2_ESM.xlsx-Supp_Table5B-Unnamed_5
Genes (178): ACTR10, ACTR2, ACTR6, AEBP1, AFF4, AGAP5, AHCTF1, AIF1, ALG6, AP3S1, ARHGAP5, ARPC3, ASB3, ASNSD1, ATG4C, AZIN1, BCLAF1, C1D, C1S, CAMSAP2, CASP8AP2, CCP110, CD2AP, CD4, CDC27, CDK1, CENPQ, CEP350, CEP63, CHD1, CLEC7A, CNN1, COL4A2, COL5A2, COL8A1, COPE, COPS2, CWC22, DCUN1D1, DDX18, DEPDC1, DIS3, DNAJC2, DNAJC25, DNTTIP2, DORIP1, DR1, DTWD1, E4F1, EMILIN1, EXOC5, FBN1, FBXO28, FCHO2, FSTL1, GMFB, GNB4, GOLGA4, GRSF1, ICE2, IL1R1, ITSN2, JAM3, KPNA4, KRIT1, LAIR1, LRCH3, LUM, MAP3K2, MAP4K5, MARCHF7, MATR3, MED6, METTL14, MIER1, MIS18BP1, MOB1A, MOB4, MON2, MPDZ, MPHOSPH10, MRGPRF, MRPS34, MTREX, NAA15, NDC80, NDUFA5, NDUFS7, NIFK, NIPBL, NUDCD1, OPA1, OSBPL8, OSMR, PAPOLG, PDCD10, PDS5A, PHIP, PHTF2, PIK3CA, PIKFYVE, PKN2, POLK, POLRMT, PPIAL4G, PPP1R12A, PPP4R2, PRKCI, PSMA4, RAB11B, RBAK, RBBP6, RBIS, RBM12B, RBM25, RC3H1, RIMOC1, RPAP3, RWDD4, SCP2, SDC2, SECISBP2L, SENP2, SENP6, SEPTIN7, SGCD, SHE, SHOC2, SMAD5, SMC4, SNX13, SPART, SPAST, SPI1, SPIN2A, SREK1, SSB, STARD8, STK3, STX12, STX17, SYNPO2, TAF2, TBC1D10C, TCF4, THAP6, TIMM9, TLK1, TMTC3, TRAPPC6B, TRIM33, TRIP11, TRPM7, TRUB1, TTC33, TTF1, TWF1, UBLCP1, USP15, USP16, USP8, VIM, VPS26A, VPS54, WDR24, WDR36, XAB2, XPO1, YIPF6, ZBTB41, ZFP91, ZFYVE16, ZNF148, ZNF24, ZNF644, ZNF700, ZNF800, ZNF92

Column: 44342_2025_46_MOESM2_ESM.xlsx-Supp_Table5B-Unnamed_6
Genes (159): ACTR10, ACTR2, ACTR6, ADGRL4, AEBP1, AFF4, ALG6, ANKRD13C, AP3S1, ARHGAP5, ARID4B, ARL5B, ARL8B, ARPC3, ASB3, ASNSD1, ATG4C, BCLAF1, BIRC2, BNC2, BRD10, BUB1B, C1S, CAPZA1, CASP8AP2, CCDC82, CCP110, CD4, CD93, CDC27, CDC5L, CDC73, CDK1, CENPC, CENPQ, CEP295, CETN3, CHD1, COL4A2, COL5A2, COPE, COPS8, CORO1B, DCUN1D1, DNAJC2, DORIP1, DR1, E4F1, EFEMP2, FAM76B, FBXO45, FCHO2, FCRL5, FPR3, G2E3, GNB4, HERC4, IFT80, ITSN2, KPNA4, KRIT1, KRR1, LARP4, MAP4K5, MARCHF7, MATR3, MBTD1, MED6, METTL14, MIER1, MIS18BP1, MKLN1, MOB1A, MON2, MPHOSPH10, MRPL42, MRPS34, MSRB3, NAA15, NDUFA13, NDUFA5, NIFK, NIPBL, NOP58, OPA1, OSBPL8, OSMR, PAPOLG, PDS5A, PHIP, PIK3C3, PIK3CA, PIKFYVE, POLK, POLRMT, POT1, POTEE, PPIAL4G, PPP1R12A, PPP2R5E, PPP4R2, PPP6C, PRKCI, PTPN11, RB1CC1, RBBP6, RBM12B, RBM25, RBM34, RC3H1, REEP3, RIMOC1, RPF2, RPL18A, RWDD4, SACM1L, SCAMP1, SCYL2, SDC2, SECISBP2L, SEPTIN7, SGCD, SHE, SHOC2, SLU7, SMAD5, SMARCA5, SMC4, SMC5, SMCHD1, SNX13, SPI1, SREK1, STX12, STXBP3, SVIP, TAF2, TCF4, TIE1, TMTC3, TOP2B, TRIM33, TRUB1, TTC33, TWF1, UBE2V1, UBE3A, USP33, USP34, VIM, VPS54, ZBTB11, ZBTB41, ZFP91, ZFYVE16, ZNF518A, ZNF776, ZNF800, ZNF92

Column: 44342_2025_46_MOESM2_ESM.xlsx-Supp_Table5B-Unnamed_7
Genes (126): ADGRL4, AFF4, AFTPH, AGAP5, AKAP11, ANKRD13C, ANLN, ARID4B, ARL5B, ARL8B, ARPC3, ATG4C, AZI2, AZIN1, BRD10, BUB1B, BZW1, C2orf69, CAMSAP2, CCDC82, CD93, CDC5L, CEP295, CEP83, CETN3, CHD1, DCUN1D1, DEPDC1, DHX36, DIS3, DNTTIP2, E4F1, EMC2, EPS15, FAM76B, FASTKD3, FCHO2, G2E3, GABPA, GEMIN6, GOLT1B, GRSF1, HERC4, HMMR, ICE2, IFT80, IKZF1, ITSN2, KANSL1L, KIF11, KPNA4, KRIT1, KRR1, MAP4K5, MATR3, MED6, MFSD8, MIER1, MIS18BP1, MKLN1, MOB4, MRPL42, MRPS34, MTREX, NDUFA5, ODR4, OPA1, OSMR, PDCD10, PDS5A, PHF6, PIGW, POLR2I, POTEE, PPP4R2, PPP4R3A, PPP6C, PRKCI, RBAK, RBBP6, RBM34, RPF2, RPS6KB1, SCP2, SCYL2, SENP6, SHE, SLU7, SMAD5, SMC4, SMC5, SPARC, SREK1, SRSF3, STX17, SUMO1, SUZ12, SYNPO2, TBK1, THAP6, TIE1, TMTC3, TOPORS, TRAPPC6B, TRIP11, TRUB1, TTC33, UBE2V1, UBE3A, UBN2, UBXN7, UPF2, USP1, USP8, VIM, VPS54, WDR24, XRN1, ZBTB41, ZFP91, ZMYM6, ZNF24, ZNF638, ZNF776, ZNF800, ZNF92

Column: 44342_2025_46_MOESM2_ESM.xlsx-Supp_Table5B-Unnamed_8
Genes (90): ACTR2, AFF4, AFTPH, AHCTF1, AKAP11, ANKRD13C, ANLN, ARHGAP5, ARID4B, ASNSD1, ATG4C, BIRC2, BLOC1S6, BRIX1, C2orf69, CAMSAP2, CCDC82, CDC27, CDC5L, CDC73, CENPQ, CEP83, CHD1, COL4A2, CORO1B, DDX18, DNAJC21, EMC2, EOGT, FAM76B, FBXL7, FBXO28, G2E3, GEMIN6, GOLT1B, HERC4, IFT80, INTS6, ITSN2, KANSL1L, MAP3K2, MBTD1, MIER1, MIS18BP1, MKLN1, MOB1A, MRPS34, NDUFA13, NDUFS8, NIFK, NUF2, ODR4, OPA1, OSBPL8, PAPOLG, PDCD10, PIKFYVE, POTEE, PTPN12, RB1CC1, RWDD4, SACM1L, SCP2, SDC2, SLU7, SMC4, SMC5, STK3, SVIP, TBK1, TLK1, TOPORS, TRUB1, TUBA4B, UBE2V1, UBLCP1, UBN2, USP1, USP34, VPS54, WDR24, WDR36, XRN1, ZBTB11, ZFP91, ZMYM6, ZNF567, ZNF644, ZNF91, ZNF92

Column: 44342_2025_46_MOESM2_ESM.xlsx-Supp_Table5B-Unnamed_9
Genes (52): AFTPH, ALG6, ARID4B, ARPC3, ATG4C, BCLAF1, BZW1, CCDC82, CDC5L, CDK1, CENPQ, COPS8, DHX36, DIXDC1, DNAJC21, DNTTIP2, FASTKD3, FCHO2, GEMIN6, INTS6, JAM3, MAP4K5, MBTD1, MFSD8, MOB1A, NIPBL, OSBPL8, PAPOLG, PIGW, PIK3CA, POT1, PPP4R2, PTPN12, RBM34, RPL21, RPS6KB1, SENP2, SEPTIN7, SLU7, SMCHD1, SREK1, SSB, TBK1, TLK1, TRIM33, TRIP11, TTC33, UBLCP1, UBR3, USP1, XRN1, ZNF518A

Column: 44342_2025_46_MOESM2_ESM.xlsx-Supp_Table5B-Unnamed_10
Genes (31): ARL8B, AZI2, BCLAF1, BIRC2, BRIX1, BZW1, C2orf69, CCP110, CDC27, EMC2, G2E3, KANSL1L, MAP3K2, MBTD1, NIFK, PIGW, PIK3CA, POT1, RAB11B, RBM25, SACM1L, SPAST, SPIN2A, TLK1, UBE2V1, USP1, USP34, VIM, ZMYM6, ZNF567, ZNF91

Column: 44342_2025_46_MOESM2_ESM.xlsx-Supp_Table5B-Unnamed_11
Genes (15): ARPC3, BCLAF1, NIPBL, PHTF2, PPP6C, RB1CC1, SENP2, SMAD5, SUZ12, TOP2B, UBE3A, ZNF24, ZNF518A, ZNF700, ZNF776

Column: 44342_2025_46_MOESM2_ESM.xlsx-Supp_Table5B-Unnamed_12
Genes (13): AFTPH, C2orf69, CAMSAP2, FCHO2, KPNA4, NOP58, NUF2, PPP1R12A, RC3H1, STXBP3, SVIP, ZBTB11, ZNF518A

Column: 44342_2025_46_MOESM2_ESM.xlsx-Supp_Table5B-Unnamed_13
Genes (11): AFTPH, BRIX1, FASTKD3, OSBPL8, PIGW, POLK, SRSF3, SUMO1, UBR3, UPF2, USP1

Column: 44342_2025_46_MOESM2_ESM.xlsx-Supp_Table5B-Unnamed_14
Genes (8): ALG6, ARL5B, CENPC, MAP3K2, MIS18BP1, PPP2R5E, SUMO1, UPF2

Column: 44342_2025_46_MOESM2_ESM.xlsx-Supp_Table5B-Unnamed_15
Genes (5): CDC5L, CENPC, CORO1B, EOGT, TBK1
